Gene lists read by software from the paper's tables and supplementary files (Rummagene). Names were converted to human gene symbols, whatever the organism studied; row order is not kept.

Genes (7): DMD, DSP, KCNH2, KCNJ5, MYBPC3, MYH7, SCN3B
Column: main.nxml--Gene
Caption: database, we listed some variants in 1KTW-WGS that were classified as pathogenic in ClinVar (**Table 3**)  HGMD or ClinVar reported disease-causing or pathogenic mutations in sudden arrhythmic death syndrome or cardiomyopathy in 1KTW-WGS individualsEUSCN3BKCNH2KCNJ5MYBPC3MYH7DSPDMD

Paper: PMC8132201
